Paper: PMC7046837
Gene lists read by software from the paper's tables and supplementary files (Rummagene). Names were converted to human gene symbols, whatever the organism studied; row order is not kept.

Column: fimmu-11-00239.nxml--Genes_Pathways
Caption: (n = 171) had an immune-related gene defect identified in one of 31 genes (**Table 1**)  Disease groups with associated genes or pathwaysPIK3CDPIK3R1C1QUnknown geneADA2MVKPSTPIP1CD40LDOCK8MALT1RAG1ZAP70TNFRSF13B (TACI)IL10RCD18IFNGRLADSTAT1-GOFTLR3 and STAT1-LOFITKSAPXIAPIKBKB-LOFIKBKGNFKBIAOtherCTLA4FOXP3IL2RA (CD25)LRBASTAT3-GOFTCF4TTC7A
Genes (22): ADA2, CD40LG, CTLA4, DOCK8, FOXP3, IFNGR1, IKBKG, IL10RA, ITGB2, ITK, LRBA, MALT1, MVK, NFKBIA, PIK3CD, PIK3R1, PSTPIP1, RAG1, TCF4, TTC7A, XIAP, ZAP70
